Source: Rummagene, which extracts columns of genes from supplementary tables. Genes are given as human symbols even where the study used another organism, and not in the table's order.

Genes (33): LITAF IL11 SRGN HSPD1 RTN3 DCN TPM1 EIF4E ENOSF1 APOH PSMD11 RNASEK TRIM16 CEBPB KPNA2 LMBRD1 MALT1 CDK1 PREP BLMH CFH MMP13 PGAM1 MX1 MAP2K4 HSPA4 MEF2C CIDEC PEBP1 PLK2 HSP90AA1 MX2 NAXE
Column: main.nxml--Orthologue_Name
Caption: TPM1. Primers used and the accession codes of the target gene are listed in **Table 1**  Primers designed for this study and accession number of their target sequencesAPOA1BPAPOHß-actinBLMHCDK1CEBPBCFHCIDECDCNEIF4EENOAENOSF1HSP90AA1HSPA4HSPD1IL-11KPNA2LGP2ALITAFLMBRD1MALT1MAP2K4MDA5MEF2CMETbMMP13MX1MX2MX3PEBP1PGAM1PLK2PREPPSMD11RNASEKRTN3SRGNTPM1TRIM16Type I Interferon1Type I Interferon2

Paper: PMC9680049
